Paper: PMC9104249
Source: Rummagene, which extracts columns of genes from supplementary tables. Genes are given as human symbols even where the study used another organism, and not in the table's order.

Column: cancers-14-02062.nxml--Unnamed_0
Caption: Several publications reported that genomic alterations were highly conserved between the tissue–organoid pairs [15,16,17,33,41]. **Table 3**  Mutation profile of the organoid lines in comparison with reference cohorts for non-muscle invasive bladder cancer (NMIBC) [48] and muscle-invasive bladder cancer (MIBC) [49] extracted from the cBioPortal [50,51]MutationsTP53KMT2DKDM6AARID1APIK3CAKMT2CRB1EP300FGFR3STAG2FAT1CREBBPERBB2KMT2AERBB3CDKN1AFBXW7TSC1NFE2L2RXRARHOBCTNNB1FOXA1Deletions/amplificationsCDKN2AE2F3CCND1CCNE1MDM2PTENEGFR
Genes (30): ARID1A CCND1 CCNE1 CDKN1A CDKN2A CREBBP CTNNB1 E2F3 EGFR EP300 ERBB2 ERBB3 FAT1 FBXW7 FGFR3 FOXA1 KDM6A KMT2A KMT2C KMT2D MDM2 NFE2L2 PIK3CA PTEN RB1 RHOB RXRA STAG2 TP53 TSC1
